Paper: PMC11903198
Source: Rummagene, which extracts columns of genes from supplementary tables. Genes are given as human symbols even where the study used another organism, and not in the table's order.

Column: JCMM-29-e70454-s002.xlsx-Table_S2-Table_S2_The_gene_set_for_labeling_28_immune_cell_types
Genes (767): FABP1, TMPRSS3, PIK3IP1, PDCD1LG2, C2CD4A, FPR2, GAB3, CSF1, AQP3, KANK2, LRP1, GRIN1, SIK1, EIF4A1, RAB27B, KLRG1, ENC1, LILRB5, GFPT2, NCOA4, TOX4, CLEC5A, NTRK1, B3GALT2, DUSP6, GSS, PSMC4, REPS1, CD68, HNMT, IARS1, CYBB, HLA-DQA1, CD27, CD53, RETREG1, ST8SIA4, HVCN1, CLIC2, FCGR3B, FLT3LG, C3AR1, KDM4C, SORL1, SDCBP, AHSA1, HEY1, C5AR2, CD4, DACH1, DAPP1, CDC25C, ADAM28, TLR9, CMKLR1, C1QC, RGS1, IL17RE, ENPP1, PRC1, DDX55, TLR8, STAB1, CXCR2, DUSP2, TEX264, FPR1, ADA2, SPP1, S100A12, CTSG, FCRL2, TNFAIP2, ATM, CLCN5, ADAM12, CCNB1, GREM2, CD79B, S100A4, MARCO, AKT3, DLEU7, HSD11B1, CD70, CDHR1, INPP5F, GPR65, EXOC6, CYRIA, ZAP70, TREM2, SIT1, AICDA, DUSP14, GABARAP, HLA-DOB, MNDA, YBX2, ASB2, UBASH3A, THUMPD2, ARHGAP15, TPK1, CTSS, ITGAL, TOGARAM2, B3GAT1, GATA2, NEFL, PLEK, SOX5, UBA52, FES, RBMS3, CDC5L, CYP27A1, EGR3, TRAF3IP2, EIF3M, ATIC, ITGB4, TNFRSF6B, WNT5B, TRAT1, CDKN3, BTN3A2, AXL, BTN2A2, NRP2, CLEC1A, USP9Y, TFEC, HRH1, SIRPG, HTR2B, CCL18, FRMD4A, CSF1R, LTK, FST, CD2, TSLP, GMPR, LGMN, BASP1, NOL11, NR4A3, BBS12, GPT2, GZMA, RCSD1, CD8A, GSTA4, RPL37A, ITIH2, FCGR1A, ATP10D, FADD, CD22, FKBP4, RPS9, IGF1, SLAMF9, SNURF, ITGAM, TREML1, PSAT1, FRAT2, ELMOD3, CEACAM3, MMP25, DAB1, TRIB2, RALB, HAL, NPL, GATA3, CD302, CSTB, KIR3DL1, NAA16, CENPF, ZCCHC2, PTGS1, CD69, ARL1, RNF125, SYNM, CFHR3, F12, GZMM, IKZF1, PROK2, MGAM, NCR1, CD207, TNFRSF17, ST3GAL6, MPZL1, UBD, AIF1, RPS7, SIRPA, RPS24, LMNB1, ASGR2, FCAR, CEACAM8, SLC25A37, ENTPD5, CCL13, ALDH9A1, PNOC, RGS16, ITGA2B, DYRK2, L1CAM, ARHGAP25, DRC2, NIBAN3, C1GALT1C1, FTL, CCR9, BIRC3, SEC14L1, GLUD1, CCL5, CETN3, BZW2, CD37, ESCO2, CD300E, NUF2, ABHD3, GLS2, SAMSN1, CDA, FCRLA, CSRP2, KLHL7, METRNL, CREB1, GPX1, RNASE3, ADGRE3, RRAGD, CD55, TNFRSF11A, CR2, P2RX5, CCR2, ADRM1, EXO1, ATP6V1B2, AKNA, CD47, IL4R, MBP, ERBB3, ADAMTS3, IGFBP5, KIR2DS5, CRYBB1, SLC6A4, KLRF1, KLHL21, UPK3A, FASLG, MS4A1, SLC18A2, GPR137B, MS4A2, CD83, CD96, NUCB2, CD38, SIGLEC5, SIGLEC8, FCGR3A, GNLY, SLA, PORCN, CD14, LSP1, MICB, GBP3, GDE1, BMI1, FZD2, SMCO4, BCL2, ETS1, FCRL4, FURIN, ATP5F1B, FOSL1, IVNS1ABP, FYN, MICA, MS4A6A, CCL14, CLEC17A, CD180, GPR18, HDC, CXCL1, SP100, FGF2, DEPDC5, KIRREL3, METTL21A, P2RY14, GEMIN6, ACTR3, CHST15, C1QB, CD101, CEBPA, CDC7, PDE6C, CSF2, LRRC42, COL5A3, FN1, DAZAP2, CD3E, SMAD4, TRADD, AIM2, ISM2, TIMM13, BST2, FGF7, ILDR1, BCL11B, KLRC1, LGALS1, HAVCR1, ATP5F1A, DHFR, CPA3, CCL3L1, BIRC5, ITGB2, NCAM1, CD300LF, CTSZ, KIR2DS4, PDGFRL, PRDX1, IL32, COL23A1, FGF18, ACAP1, LAMC1, KRT80, PQBP1, IFT80, PTRH2, CNPY4, LAIR2, CD84, CALD1, CRTC3, XPO6, FCGR2A, KLF5, IRAG2, NME8, PKD2L2, HS2ST1, LIME1, SELL, CASP5, PDIA4, F11R, GZMH, PLAU, CCR7, SPIB, CARD8, CNR1, CYP27B1, DARS1, IL17RC, GNAI1, DPP4, TMED2, RUNX2, HLA-DQA2, AHNAK, THBD, IGSF6, ABTB1, RNASE2, GNG7, NKG7, CAPZA1, CDH3, VNN2, TREM1, RHOA, GRB2, SH3KBP1, UQCRB, SELP, LCK, ALDH3A2, NFKBIA, CCR5, IL17A, HDGFL2, TBX21, HLA-DMB, CXCR1, IDH3A, TIPIN, CD36, CD72, DOCK9, NFATC2IP, DDX17, SKAP1, ACTN4, PDCD1, BCL6, RRP12, IL5RA, KIR2DL1, DYNLL1, COL4A4, PGGHG, SRA1, GM2A, FCER1G, CRTAM, FCN1, CNR2, MMD, MMP12, CD48, CLEC4C, GPSM3, RARA, CREB5, CASQ1, COL4A1, KIR2DL2, MYL6B, STAC, IL18BP, LTC4S, CCL4, CD3D, CPM, STAT5A, VIM, RNF128, SH2D6, GIPR, CCL1, APOL3, CSF2RA, FOSB, FCRL6, EMP3, PTGER2, CCNA2, PHRF1, MLST8, IL34, STX4, DAPK2, DBNL, CLTB, KNTC1, HUNK, XRCC6, SIGLEC9, ELMO2, RAE1, IL26, CD3G, MICAL3, CSE1L, CD1D, ABCA1, ACP5, EVI5, KRT23, DOC2B, EXOSC9, SETD7, BTNL8, PTGES2, KIR2DS1, AKR7A3, HLA-E, CCL23, CD300LB, S100A9, DCAF12, SIGLEC1, CFL1, STEAP4, CNPY3, CD209, F13A1, PHLDA1, MARCKSL1, TACSTD2, PRSS23, AMPD2, C1orf162, LST1, CD40, FFAR2, FERMT3, RNF141, ALOX15, TNFRSF10C, HSPA6, SIGLEC10, VNN1, MAPK7, HSPA4, CYTH1, AHCYL1, SCG2, FABP5, LAMP2, MSRB1, BCL2L1, ACTG1, AMT, DAPK1, ULBP1, CBX6, CD200, SERTAD2, STAT5B, TREML4, C2CD4B, HIVEP2, NCR2, CA2, ATP5MG, CAMTA1, CLIC3, AQP9, PKM, CD33, CCL20, P2RY10, CD7, RAB1A, ACADM, NDUFB9, GLIPR1, RETNLB, IL2RB, ABAT, CCT6B, ITGB1, CSTA, ZEB2, CSF3R, KIR3DL2, DPYD, GZMK, HK3, BRIP1, TCL1A, BST1, LIPA, C5orf15, FCRL3, ARHGAP10, DNAJC12, CCL26, CLEC9A, KRT86, GPR27, ANKRD22, ICAM2, NRP1, PTGIR, FCER1A, DGKH, EMP1, HSPB6, MRC1, LAMP3, IL3RA, CDK5, DAB2, PILRA, ADCY9, TAGAP, ZCRB1, SELE, RAB38, RAET1E, FOXP3, MOCOS, CDK5R1, TNIP2, OSBPL1A, HDAC9, ABCB1, ADAMTS12, TIGIT, CTPS1, CD109, PELO, IFI16, MC5R, EIF1, LILRA5, B3GALNT1, RUBCN, CD19, CYLD, ADAM8, SAV1, C1orf54, NOS2, SPCS3, GPR25, RDX, RTKN2, SIGLEC6, ATP6V1A, PTGDR2, CCL21, CMA1, FUCA1, ITGA4, ANK1, FUT4, ABCD1, NCF1, BACH2, IRF1, HLA-DPA1, HELLS, CDH2, TNFSF14, KIR2DL3, PARVG, EZH2, KIR2DS2, LDB3, IL17F, CLEC7A, SFXN3, FBXO30, UPP1, IL21R, APOBEC3A, INKA2, GPR183, GATM, MAGED1, PLA2G4A, ALCAM, CTBS, GPRC5C, FCGR2C, CD6, CD86, S100A8, IFITM2, CFP, SIGLEC7, LCORL, KIF11, FUT5, FSTL1, MFAP3L, ASGR1, OFD1, CRTC2, DAXX, CLEC4A, HAPLN3, FCRL5, TAL1, CXCR6, PDPN, MINPP1, SLC35B3, PSAP, IL10RB, CCDC88A, HOXA1, CCNA1, BLK, ALDH1A2, ICAM3, ANXA5, LRRC32, PNPLA6, CFLAR, ADGRE1, HS3ST1, CD151, TMBIM6, AHCYL2, RYR1, ITK, CD63, IGF2, CD160, ITGA9, SLC7A7, FZR1, FCGR2B, IL1RN, TNFRSF1A, MYC, FCRL1, IL17RA, STAP1, CSNK2A2, NOTCH3, HIGD1A, CXCR4, DLC1, LONRF3, SLC15A3, MPL, WIPF1, MAN1B1, IL23A, PDCD6, CHST12, SIGLEC14, PTGS2, TXNIP, MMP15, CD52, OGT, CAPG, CAVIN2, CHRM3, TRAF1, CLEC10A, CASP3, ENG, CTSD, IL17C, CD59, PDE4B, IL12A, DLL4, MDH1, CREB3L4, TYRO3, CCL3L3, MAK, GUSB, COX7A2L, VCAM1, HLA-DPB1, GASK1B

Column: JCMM-29-e70454-s002.xlsx-Table_S5-Table_S5_The_yellow_module_contains_genes
Genes (268): CORO2B, TMEM47, TUBG2, AIDA, PISD, IDH3A, COL26A1, PRKAR1B, NSRP1, RHBDD1, GLT1D1, AP2S1, MICAL2, TUBB4B, PAPOLA, FYCO1, GXYLT1, CNTNAP1, PRRT1, BEX3, BRINP2, GAL3ST4, DDX24, DOC2A, SS18, PPP2R5D, CHRM1, USP11, GCC1, ICAM5, NDUFV1, PARP14, SPTAN1, ARF3, FAIM2, PHGDH, VAMP2, ITGA10, SDHAF1, MBOAT2, F8A1, FARSA, DYNLRB1, ABHD14A, NT5DC3, C1QTNF4, B9D1, MPP1, GPRIN1, RBM17, AHNAK, COPG1, RNMT, HSPB8, CFL1, DISP1, MICU1, CBLN3, OGDHL, C2CD2L, VCAN, PNKD, PNMA8B, ENTPD6, CHCHD6, FOXD1, CHST1, MYO10, TNFRSF1B, PCDH7, ACSS3, DYNC1H1, SYP, SSBP3, ACOT8, WNK2, CYP2C8, CLEC4G, CEND1, SEPHS1, PDXP, CPNE5, AKR1C3, TUBB3, SPART, TGIF2, LETMD1, ENDOG, RNPS1, KTI12, MAST3, DAB2, VSTM2L, TERF2IP, GMFG, PCM1, PIN1, PTAR1, SNCB, CAMTA2, ANTXR1, RHBDF1, ZNF532, TRIP11, ATP6V1F, RAB31, SOX13, CKMT1A, ADARB1, ARHGEF6, TPPP, YPEL1, EHD3, CHRD, CGNL1, PDE1B, INPP5J, SNAP23, AP3B2, GNB3, POP7, ZNF480, HPCA, CORT, YES1, PPP2R1A, HES6, SLC6A7, GDI1, AP1G2, ENAH, HBP1, MIF4GD, BCL2, SLTM, EXTL1, FGR, CALY, PDE2A, TCEAL9, LIN7B, HSP90AB1, SYNGR3, EMILIN2, CXCL16, PKNOX2, RUNDC3A, PEX14, ZC3H12C, KIF17, CTDSP2, CKMT1B, GNAO1, LPCAT4, SOWAHC, MAPT, FAT1, EFHD2, IL17D, ATP6V0C, NEUROD2, SCAF11, EPB41L1, LPP, BYSL, RPS16, CORO6, PIGZ, HYOU1, CDK5, TP53INP1, CRH, PPP4R1, CAMK2B, ABCF3, NPTXR, ZNF816, SCAMP5, RELL2, LAMC1, RTL8C, TRPS1, TOLLIP, CELSR2, RAI1, NCDN, PTK2B, RNF41, TMEM9B, CABP1, WBP2, MECOM, PPME1, ARAP3, SLC16A9, GIMAP1, UNC5A, NFKB1, SLC15A3, BAIAP3, CPLX1, NUDT15, ZC3H12B, DMTN, HMGN5, MIF, LINGO1, GRB2, DHPS, TSPYL2, ATP6V0B, CPNE9, PDGFRB, STAG1, STX1A, SAP30L, CAMK1G, FOXO1, GPI, NPM2, APBA2, ITGB5, CYGB, GSS, GPER1, BLOC1S5, NOS3, MFNG, TUBG1, NOC3L, PRKD1, NOMO1, NRGN, POLA1, MIS12, DNM1, CBS, ARF1, NECAP2, ARF5, TUBA1B, OTUB1, SST, THY1, HEYL, TUSC2, SLC6A17, ADGRL1, UIMC1, ACBD7, CLSTN1, SYTL4, KLC1, TRANK1, DISP2, CLTB, PTPN11, SYN1, SIN3B, PRRC2B, RNF112, PHB1, EMX1, YJEFN3, TNFRSF10B, PAK6, RHBDD2, GIMAP8

Column: JCMM-29-e70454-s002.xlsx-Table_S6-Table_S6_The_blue_module_contains_genes
Genes (902): NENF, TARS2, PIK3CD, GRAMD1A, EVI5, COX19, NAPRT, FCSK, NAT9, PGRMC2, PBX1, ATP2B4, ADCY7, ZNF763, NASP, SFMBT2, ADIPOR1, ARL2, HSD17B1, EHD2, RBM14, PPP4C, SCP2, BRD2, NGRN, SLC29A4, AHR, CCDC125, TATDN2, KCNN1, RPL15, ISCU, ARPC3, TMEM91, LSM14A, MST1, MRPL24, FBXW4, CEP295, PDHB, SLC25A34, LETM1, UTP23, TXNDC16, TACC1, ZHX3, WBP11, BRMS1, SMARCA5, JAG1, ZNF669, ZSWIM1, NSUN5, CSRNP2, DLST, CSAD, DPY19L1, PPFIBP1, RPF2, ECHDC2, MYH3, ZNF20, PGAM4, ATXN3, IGF2BP2, QPCT, ALKBH8, FRMD8, FTO, ZNF557, TTC19, JAGN1, BST2, SGF29, AHCY, ZC2HC1C, COX5A, CDK19, LASP1, LGMN, DHX37, GAS2L3, ZBTB45, CSF2RA, CLCNKA, PCSK4, CCL5, SCAPER, CDK11A, CCDC12, ATP5F1B, TCEAL7, APP, PPP1R11, NBEAL2, RNF216, NPR2, DRG1, POLR1B, GSK3B, PJA1, TSSC4, DDX19A, ITGA8, R3HCC1, FAM50B, GNL3L, PCDHB9, RNF115, EIF4G3, TSPAN3, ST6GAL1, UPF3A, MACROH2A1, PPP1R26, SETX, SLC25A51, VHL, DSEL, SNRPB, MEPCE, ATP5PD, PPP2R2A, MTMR12, FKBP11, WWOX, SNCAIP, WWC1, MLLT6, CCDC93, SPACA6, GOLGA2, SC5D, METAP1, TRPM4, ZNF783, DAPP1, YJU2B, ARCN1, CLRN1, CLCN7, PTPRN2, NTM, PIGX, SYNJ2BP, ACYP2, ZNF322, CCDC28B, CSNK1G2, PLIN5, NACA, KDSR, PLCD4, CLK3, MTMR11, SH3GL1, POMGNT1, MTFP1, RBM6, ZC3H3, EIF3E, KANK4, VSIG8, MED4, ZDHHC8, NINL, SIPA1, PDSS2, CDC20, UTP4, RDH5, ANAPC13, GAREM1, CHST12, APEX1, IL18, ZNF860, NOP56, CMTR1, RNF4, ZDHHC1, FOSL2, FBXO41, TP53BP1, FBL, HAUS7, LONP2, MAGED1, DNAAF5, ZMYND15, CEBPZ, DCLRE1C, B4GALT4, TRIM59, SRSF9, CDKN2AIP, MICB, BCAS4, ZNF93, TAF13, CD82, ZSWIM7, ASIC1, NEK11, ARPC1A, FNBP4, LIMS2, AK1, IRF1, HMGCL, NAXD, BHLHE40, ARMC1, FGD3, NUBPL, PAQR7, SDHA, YEATS2, TXLNA, ARHGEF18, SDHAF2, PRRC2C, WASHC1, PIGQ, GPN2, LRTOMT, LLPH, SPC24, ACTB, MTERF1, DTX1, ZDHHC9, AIG1, SORL1, ZNF738, PCYOX1, ZFP14, ERCC5, DTNBP1, CRCP, GNAQ, COL16A1, TM2D2, ZNF773, TUBB, SLC30A4, ZNF213, MTF2, ZNF296, PSMC4, CUTA, NFKBIE, PSTK, MBTPS1, GABARAP, LRCH4, COPB2, COG2, SHPK, GPIHBP1, MSL3, STK36, PICK1, TUBA1A, RAD54L2, TRPT1, RGL3, TAPT1, GPM6B, ZNF799, SPECC1L, JDP2, CETN3, ATOX1, MLXIPL, ZMIZ2, ENO3, MIEF1, TYW3, DGAT1, CIB2, TM9SF4, TUT7, NHP2, GGA2, FAM234B, AGBL4, DHRS1, SNURF, RPN2, PFKFB4, HECTD3, ARK2C, LRRC37A, UBA7, CD84, SECISBP2L, ZNF91, SEMA4C, ZNF175, PPM1F, ATF6B, LEMD2, SGK3, PODN, ACO2, ADRA2B, RINL, PLEKHH3, LRP3, ZNF160, WHAMM, KAT2A, LIME1, HERC6, CYB5R2, PRDX2, MTRF1L, PLK5, SCARB2, ASB1, ZFP90, STRIP2, DHFR2, BEX4, USP47, AURKAIP1, HACD4, TSPAN17, FAM53A, ARHGAP10, RASSF6, KANSL3, TFAM, TMEM115, DNAAF4, TPM3, FAM133B, PDCD2L, SUCLG1, ARF4, RBM12B, REEP2, ATF5, NANOS3, LHFPL6, ZNF766, SNRNP40, TPI1, SLC30A7, B3GNT6, BBS4, MRPS21, P2RX6, NEK6, ADAM17, P3H4, ZNF287, CKAP5, ILF2, RBMX, PATE2, ADH4, P3H2, GALNT3, RAB13, FBXW9, TRABD, TSPAN33, CREG1, LAS1L, ASTN1, DTWD2, DYNLL1, UBXN2A, AGO2, ZNF526, RAX2, HSPBAP1, TMEM156, RAPGEF3, PON3, BBC3, TNFSF14, SCNN1D, WNT3, TGFBRAP1, BRPF1, RAB11FIP3, SLC27A3, KIF1B, CDK10, CCT5, CALM2, RRAGC, BRSK2, BICRA, FANCB, GCN1, TIMM23, CEP290, COPS8, LPAR4, CDK5RAP2, GMEB2, PTPRU, NOS1AP, YTHDC2, TMEM163, RASAL3, ZNF845, EHHADH, CCND3, COASY, GNA15, ZBTB43, MDH2, PTDSS1, PEDS1, GPX8, POLA2, TRMT1, ZSCAN18, HADHA, PLA2G2D, P2RY11, PLXND1, ABCB7, GEMIN8, ZNF234, CDHR1, MAEA, SURF6, NCOA6, DHRS13, NDUFV2, VDAC1, RNF168, NR2C2AP, RING1, MTIF3, PEG10, NOP14, NPFF, CELF1, XAF1, RRBP1, FAM53C, ZNF771, LZIC, CUEDC1, TMEM106A, CDR2L, TMEM207, FAHD2A, ATP13A1, ZNF286A, DYRK2, PAOX, GNL1, SLC25A19, CANT1, GRK2, SIL1, UBC, GLRX, TIPE1, ZBTB46, HERC1, INTS9, TUT4, ABHD17C, CROT, HEPH, CLVS1, MXD4, CRYGS, BOD1L1, UGGT1, DOP1B, ZNF486, IFT74, KPNA1, MIDN, PFDN1, HNRNPK, LEP, ZNF672, PHKA2, ZNF511, THBS3, IQCN, PIAS4, CEP70, CTRL, MYO18A, ADAM22, IKZF4, SDCCAG8, HEATR6, SARAF, ZNF606, GNPNAT1, NDST2, TSPAN7, PAQR4, KIAA1328, SEZ6L, UCP3, NR1H3, GLYR1, FEM1A, DENND4C, PSMD3, SPNS1, APLP2, NEU4, IGDCC3, AMACR, EIF2B1, KLF11, MMP23B, HCFC1, AKR1A1, HIRIP3, ANKDD1A, FLNC, ATG10, RAD51, MMS19, GNAZ, MECP2, AKAP17A, KAT8, MBTD1, PSMA5, ZNF317, SUPT4H1, COX6A1, IL18BP, PIK3R2, PITRM1, LDOC1, FZR1, ALPP, ABHD16A, TBL2, DNER, SLC68A1, OSBP2, ICA1L, IL10, ALDOA, EXOSC5, DDX47, MAPKAPK3, MAP9, MAN1C1, LSM11, DEF6, KLHL8, SRF, LIN52, ERMP1, PPP2R3A, PEX5, CTCFL, ITFG2, RANBP10, ETV6, FYTTD1, POU6F1, PXYLP1, PSD4, PCSK5, TMED1, NEK8, DCBLD1, RABGAP1L, KDM2A, CDC42BPA, ABHD1, URB1, ZBTB48, ITGB8, ZNF462, EIF2S3, SLC12A9, ZNF148, MED9, PNPT1, THOC2, ZBTB8A, SYDE2, NBPF14, BOLA3, TMEM79, CSPG4, TMEM74, MED1, RRAGA, AKR1B1, SERBP1, TSPAN9, SIGLEC6, ELMO2, EID2, CDKL3, SNX29, FKBP1A, DNAH6, TGOLN2, FANCE, DAP3, PRICKLE4, FICD, GLG1, PHF13, ITM2B, ABHD6, LCAT, ZNF786, KCNMA1, PIP4K2B, B4GALT3, DDX27, CAMK2G, XYLT2, NAV1, ACCS, PABPC1L, ARHGAP17, SLC26A6, VPS45, POM121C, SNAPC1, PSMC3, ABHD8, SNRNP35, RASD1, AP3S2, SPCS1, RPS6KA1, AMOTL2, SRPRA, RRP8, ZNF787, LMNB2, GMCL1, KIDINS220, SLC46A3, ZNF525, SNRPN, CEP164, DCUN1D3, GLO1, ISG20L2, EIF2B5, FTSJ1, MUL1, LYL1, WDR83, TSPAN31, ZNF563, POU2F1, DLC1, ZNF320, TMX2, FBXL16, PHF23, IFT54, ARHGEF10L, INO80D, PI4KB, DDT, GPC2, KDM6A, PTP4A2, TTC14, RAB3GAP2, FBXO27, GPT, RNF19B, MAGEL2, NBPF8, SLC8B1, EFEMP2, LRRC8D, CAPRIN2, HES4, SCUBE2, DENR, KRTCAP2, YAF2, SNRPC, MRPL49, PGAM1, CLOCK, SLC75A1, IL4R, APOO, ATXN2, NRDC, DKC1, RPS6KB2, STK32B, CIAO1, SEC13, MEX3A, SPAG16, ATP6AP2, EIF4H, PPP1R16A, DPYSL2, NOMO3, FNTB, CCDC77, PLEKHO1, ZNF615, SLC25A10, ARAP2, VAV2, HABP4, AKIRIN1, KCTD7, METTL4, PXDN, ZCWPW1, FCHSD2, NT5C, RIMKLB, TRPM2, CES2, CSRNP1, FANCG, IQCC, ZNF653, VEZT, JAKMIP3, KRCC1, TP53I13, POLG, FOXJ2, KCNK3, ATG12, EIF3I, AMT, CARD11, TMEM106C, SGIP1, MRPL52, LIG3, CENPB, HAUS2, LRPAP1, SH3RF3, PDE9A, POLR2H, METTL16, N4BP2, TCEA1, METTL2B, PROM2, ASAP3, TUG1, CCDC137, LILRB1, COX6B1, TOR1A, CSNK2A1, KCNIP1, ANKRD35, WRAP53, PDCD4, PRR14, ZBTB42, CPEB3, RP9, VCF2, CAP1, LRRC14, KCNK12, PIEZO2, IMP3, CD68, ASCC2, BAGE5, SOX12, LRRC56, ZNF35, EHD1, BMP8B, SLC48A1, PBX2, TTC17, CYB5D2, TMEM175, SSRP1, HYAL1, SMARCAL1, DCAF11, DVL3, PRKAG1, ARHGEF16, BOP1, NUCB2, TUSC1, SETDB2, LIMCH1, PAK1IP1, EML3, XPO5, VGLL4, MRPS16, EIF2AK4, ZNF490, TXN2, ATP2A2, SLC25A39, PSMB2, NXNL1, RIMS1, CARS1, ZRANB1, CNNM3, BBS1, MAP3K6, IGBP1, MRPS27, SART1, ATXN10, HSCB, COL18A1, SLC19A2, PSPC1, TPCN2, TERF2, CPSF4, EXO5, ACACB, UQCC1, PPIAL4A, ACTR1A, KLKB1, ZNF562, ERGIC1, FBXO7, SORT1, RBM5, SUZ12, WFS1, CDC16, ARID4B, TMX3, SYAP1, TNIP1, PXN, RNPEP, ZNF212, LDHA, ZNF689, NUP43, IPO9, TIGD5, PRRG2, SEC61A1, ZNF777, VPS37D, RNF213, ANKRD18A, SAP130, TRMT112, POTEF, PRNP, NDUFA11, TNPO3, SPOP, PSMG2, SLC6A16, TMEM150A, BIRC3, LPAR2, RALBP1, ZNF223, RSPRY1, PPA2, HHATL, NEU1, TIMM22, ZNF652, EIF1, PLA2G4B, NEURL1, PIGU, LARP4, API5, SF3A3, STARD8, U2AF1, SLC25A20, ETAA1, ABL1

Column: JCMM-29-e70454-s002.xlsx-Table_S7-Table_S7_84_interaction_genes_from_the_WGCNA_identified_AD_related_genes_and_depression_DEGs
Genes (84): CXCL16, HSP90AB1, CLOCK, PAK1IP1, NANOS3, MLXIPL, AKR1C3, MBOAT2, DDX27, ZNF286A, CRYGS, PIK3R2, IL10, DSEL, RPS16, RAB13, INPP5J, TIGD5, AIG1, SNURF, ZNF669, NRGN, PFKFB4, SPCS1, KLHL8, APP, ITFG2, ZNF532, NCOA6, ERGIC1, PIAS4, PAQR4, MYO10, TRPM2, TRPM4, MRPL49, ITGB5, LRP3, STK32B, STARD8, ECHDC2, RABGAP1L, RPF2, HSPBAP1, LARP4, DCLRE1C, TMEM106C, ZNF615, MTRF1L, PPP4R1, TTC19, EMILIN2, FCHSD2, SYP, IPO9, ACSS3, LAMC1, FAIM2, RPL15, TOLLIP, C2CD2L, ZFP90, FBXO27, TRIP11, CBS, MICAL2, RNF115, SETDB2, MPP1, NASP, ICAM5, PXN, SNRNP40, JDP2, VCAN, TFAM, SORT1, ZNF557, MICB, BBS4, CNNM3, KCNK3, PTK2B, NUP43

Column: JCMM-29-e70454-s002.xlsx-Table_S8-Unnamed_4
Genes (5): RPF2, ITGB5, SPCS1, RPS16, PTK2B
